Paper: PMC5425401
Source: Rummagene, which extracts columns of genes from supplementary tables. Genes are given as human symbols even where the study used another organism, and not in the table's order.

Column: main.nxml--Gene
Caption: overview of all previously reported cases with early onset in life is provided in **Table 1**  Clinical reports of CMT cases associated with laryngeal involvement in the first 2 decadesMTMR2TRPV4GDAP1DynactinMFN2TRIM2
Genes (5): GDAP1, MFN2, MTMR2, TRIM2, TRPV4
